Paper: PMC8159931
Gene lists read by software from the paper's tables and supplementary files (Rummagene). Names were converted to human gene symbols, whatever the organism studied; row order is not kept.

Column: 41467_2021_22952_MOESM6_ESM.xlsx-Sheet3-Unnamed_1
Caption: 2 h followed by washing with PBS. Permeabilization and blocking solutions were made with 0.**3**  Supplementary Data 3
Genes (9): NKX6-1, PAX6, LMX1A, NKX2-2, OLIG2, TUBB3, FOXG1, YAP1, FOXA2

Column: 41467_2021_22952_MOESM4_ESM.xlsx-Sheet3-Unnamed_1
Caption: stretch (day 3), immediately after reaching final stretch (day 5), and after maturation (day **1**)  Supplementary Data 1
Genes (212): C1QBP, MYL6, SIX3, RSPO3, COL3A1, CPED1, CDH3, ZFP36L2, SOX1, CYP26A1, CDKN1C, TFAP2B, SPP1, FTL, CLDN4, CLDN6, HMGCS1, NRP2, NOP56, ELAVL4, ERBB3, PITX2, KRT18, LUM, NME1, CLDN7, PTPRZ1, PTCH1, NR6A1, S100A11, FOXC1, CAMK2N1, PLD3, ARL4C, RFX4, PRRX1, S100B, PTN, PDGFC, DSP, SFRP1, NPPC, ID1, CDH11, ITM2A, LMO4, CGA, FOXD1, ETS1, TPM2, TAGLN, BASP1, RAX, APCDD1, APOE, PRRX2, NEFM, PDPN, DMKN, MT-ND6, ONECUT2, SOX10, JUN, SEPTIN6, EPHA7, ODC1, RTN1, MAP2, FGFBP3, KRT19, PRTG, TMSB10, WLS, ZFHX4, LGALS1, TSTD1, WNT2B, HOXB2, LIN28A, CRABP2, KRT8, COL5A2, TTYH1, NNAT, ZIC1, S100A10, CHCHD2, YBX3, LHX2, ZEB2, VIM, ANXA2, SMS, SYNE2, PAMR1, VAMP8, MPZ, BST2, H1-10, COL2A1, S1PR3, NES, TUBA1C, CDC42EP5, BOC, LIMCH1, TWIST1, WFDC2, FREM2, MYL9, ALX1, PRSS23, SLC7A8, ID3, CLMP, CRB2, CDH6, ZFHX3, SAT1, CD99, CRABP1, HES6, PKDCC, FILIP1, CREG1, SFRP2, BCAM, DNAJC1, WNT4, FEZF1, EPCAM, GPC3, SPINT2, NEFL, IGDCC3, TAGLN3, TRIM24, FST, ARPC1B, FEZF2, COL1A2, EMX2, PERP, CNTNAP2, OTX1, INA, RHOB, HSPD1, DLK1, ELAVL2, TCF7L2, METRN, ETS2, ELAVL3, FZD5, EIF5A, MAP1B, CXCL14, GAP43, WNT7B, PLP1, TPBG, MFAP2, IGFBP2, DLX5, HES1, IGFBP4, ENO1, MEST, CKB, RSPO1, APRT, GYPC, FOXD3, FN1, MLLT11, DPYSL3, HES4, TUBA1A, FJX1, ACTA2, TNNT1, SYT1, CDK6, POU3F2, HOXB4, SIX6, RARRES2, PCOLCE, SOX3, CDH2, STMN2, RBP1, DLL3, RAB25, HAPLN1, ARL4A, MSX1, NLRP1, RSPO2, PAX3, PAX6, HES5, COTL1, PDLIM1, S100A13, MGST1, PCDH9, NUCLEOLIN, IGFBP5, FOXG1, DCX
